Paper: PMC13079846
Source: Rummagene, which extracts columns of genes from supplementary tables. Genes are given as human symbols even where the study used another organism, and not in the table's order.

Column: 43856_2026_1568_MOESM9_ESM.xlsx-Supplementary_Data_S6-Unnamed_12
Genes (899): ABCA2, ABHD12B, ACAT1, ACKR3, ACOXL, ACSL6, ACTA1, ACVR2A, ADAMTS14, ADAMTS17, ADAMTS19, ADAMTS2, ADAMTS3, ADAP1, ADCY1, ADCY3, ADCY5, ADCYAP1R1, ADD2, ADGRA1, ADGRB1, ADGRF1, ADGRL2, ADPRH, ADPRS, ADRA1A, ADRA2A, ADRM1, AFAP1, AIM2, AK2, AKR1B1, AKR1D1, ALDH1A3, ALDH3B2, ALK, ALLC, ALX1, ALX4, AMER2, AMPH, ANKLE2, ANKRD34B, ANKRD50, ANO2, ANO5, ANXA2, AP3B2, APOL3, APPL2, ARF1, ARFGEF3, ARHGAP20, ARHGAP21, ARHGAP45, ARHGEF1, ARHGEF10, ARHGEF10L, ARHGEF26, ARHGEF4, ARL4A, ARNT2, ARPP21, ARSJ, ASAP1, ASB13, ASGR1, ATP1A1, ATP5MC2, AVIL, B3GAT2, B4GALNT2, B4GALT6, BAALC, BACH2, BARHL2, BCAR1, BCL2L1, BCL2L14, BCL6, BEND6, BEST3, BHLHE22, BIRC7, BMP8B, BMPR1A, BNIP3, BRD1, BTG4, C10orf67, C12orf57, C16orf89, C1QL2, CA4, CA8, CAB39, CACNA1A, CACNA1D, CACNA1I, CACNA2D3, CACNG4, CACNG6, CADM1, CADM3, CADPS, CADPS2, CALB2, CALML4, CALY, CAMK2B, CAPZB, CASP8, CASR, CAV2, CBLN1, CBLN2, CBR1, CCBE1, CCDC181, CCN1, CCR2, CD19, CD1C, CD1D, CD200R1L, CD226, CD248, CD300LB, CD53, CD59, CD96, CDAN1, CDC14B, CDC37, CDC42BPA, CDC42BPB, CDC42EP3, CDCA7L, CDH4, CDK14, CDK5R2, CDKN1A, CDKN2AIP, CDO1, CEBPD, CELF2, CELF4, CELSR3, CFAP46, CFAP91, CHD5, CHERP, CHGA, CHL1, CHML, CHPF, CIITA, CLDN10, CLDN11, CLDN16, CLDN4, CLEC10A, CLEC2L, CLEC5A, CLECL1, CLIC5, CLIP4, CLSTN2, CMKLR2, CMTM1, CNIH3, CNN3, CNR1, CNTNAP2, COBL, COL25A1, COMMD6, COX8C, CPE, CPLX2, CPNE2, CPNE8, CR1L, CRELD2, CRIP3, CRTAC1, CRYBA2, CRYBB3, CRYGD, CS, CSF2RB, CSF3R, CSMD2, CSNK1E, CTR9, CXCL12, CYP1B1, CYP24A1, CYP26B1, CYP4F22, DAB1, DAGLB, DAZAP2, DCHS1, DCLK2, DCT, DDAH1, DDIT4L, DGKA, DHX9, DIABLO, DIMT1, DIO3, DIPK1C, DKK3, DLGAP2, DLGAP4, DLL1, DLX5, DLX6, DMRTA2, DNAJA4, DNAJB2, DOCK1, DOCK5, DOT1L, DPP10, DSC3, DSCAML1, DST, DTD1, DTX3, DUSP1, DUSP6, DUXA, E2F2, E2F6, EBF1, EBF2, EBF4, EDNRB, EFHD2, EFS, EGFLAM, EGLN3, EGR2, EGR3, EIF2AK3, EIF4H, ELF2, ELMOD1, EMX2, EN2, ENDOU, ENKD1, ENTPD1, EPB41L3, EPB41L4A, EPHA6, EPHB6, EPN2, EPOR, ERBB4, ERMN, ESRP1, ESRP2, ESYT3, ETV1, EVA1A, EXOC6B, EXOG, EXT1, EYA4, FA2H, FADS6, FAM110B, FAM171B, FAM20A, FAM20B, FAM47E, FAM53B, FAT1, FBH1, FBLN1, FCRL6, FEV, FEZ1, FEZF2, FGF3, FHL2, FLI1, FMN2, FOXA1, FOXA2, FOXB2, FOXC2, FOXD1, FOXD2, FOXD3, FOXE1, FOXF2, FOXI3, FRZB, FUCA1, FZD10, G6PC1, GABBR1, GABBR2, GALNT16, GALNT17, GARIN3, GATA4, GATA5, GATA6, GBX2, GDF6, GDNF, GFAP, GFRA1, GHR, GJA1, GJA4, GLB1L2, GLIPR1L2, GLIS3, GLRB, GLT1D1, GNAL, GNAO1, GNG4, GP1BB, GPC6, GPR155, GPR17, GPR27, GRAMD1B, GREM1, GRID1, GRIN2A, GRIN2B, GRK7, GSX2, GTF2I, GTF3C5, GTSE1, GUCY1A2, HAND2, HASPIN, HBM, HDGFL3, HECA, HECW1, HECW2, HEPN1, HES3, HHLA2, HIC1, HIF3A, HLA-DMB, HLA-DOA, HLA-DOB, HLA-DQA2, HLA-DRA, HLF, HLTF, HMCES, HNMT, HNRNPF, HNRNPLL, HNRNPUL1, HOXA3, HOXA7, HOXA9, HOXB4, HOXC9, HOXD8, HOXD9, HPCAL4, HS3ST5, HSD11B1, HSH2D, HTR2A, HTR3A, IAH1, ID3, IFFO1, IGF2, IGF2BP1, IGFBP3, IGFBP4, IGSF6, IHH, IL10, IL10RA, IL13, IL1B, IL1R2, INPP5E, INSM1, INSM2, IRF2BPL, IRF8, IRX4, ISCU, ISM1, ITGA4, ITGAE, ITGAX, ITGB2, ITIH4, ITPRIPL1, JAKMIP1, JAM3, JAML, KAZALD1, KBTBD11, KCNB1, KCNC1, KCND2, KCND3, KCNF1, KCNJ16, KCNK1, KCNK13, KCNN2, KCNQ5, KCTD8, KDF1, KDM6B, KHDRBS2, KIAA0513, KIF12, KIF21A, KIF21B, KIF5C, KLF15, KLF5, KLHL33, KMT2E, KPTN, KRT18, KRT3, LAG3, LAMP3, LAPTM4A, LARP6, LAX1, LCK, LCN10, LGALS9, LGI2, LHX4, LHX5, LHX8, LMO7, LMOD3, LMX1A, LRATD2, LRRC4, LRTM2, LTBP2, LY9, LYNX1-SLURP2, LZTS1, MACROH2A2, MAGI1, MAP1B, MAP1LC3B2, MAP4K4, MAP9, MAPK15, MAPK4, MAPKAPK2, MAPKBP1, MARVELD3, MATN2, MB21D2, MCOLN2, MDGA2, MED9, MEIS2, MET, MFAP3L, MGAT4A, MIB1, MICAL2, MINDY1, MITF, MKX, MLNR, MLXIP, MNX1, MOB3A, MOS, MPP7, MPPED2, MRAS, MS4A6A, MSI2, MTERF4, MTX2, MYC, MYO5B, MYRFL, NAV1, NAV2, NELL1, NETO1, NEUROG1, NEUROG3, NFIB, NID1, NIM1K, NIN, NKX2-1, NKX2-2, NKX2-4, NKX2-5, NKX3-2, NKX6-2, NLGN1, NMNAT2, NOD1, NOS1, NOVA1, NPAS3, NPBWR1, NPHS1, NPPA, NPTX2, NPY1R, NR1D1, NRG1, NRN1, NTM, NTRK2, NUDT16L1, ODAD2, ODAD4, OLIG3, ONECUT2, OPRD1, OR10S1, OR14I1, OR2T33, OR8D1, ORAI1, ORC2, OSMR, OVOL2, P2RY1, P2RY12, P2RY13, P4HA3, PALM, PANX1, PAQR9, PARD6G, PATJ, PAWR, PAX6, PCBP3, PCDH17, PCDH7, PCDH8, PCDH9, PCSK9, PDCD1, PDE3A, PDGFRA, PDLIM7, PGAM5, PHACTR2, PHACTR3, PHACTR4, PHB2, PHF21B, PHOX2A, PIK3R5, PIP4K2C, PISD, PKIA, PKM, PLA2R1, PLAAT5, PLD6, PLEKHF2, PLK5, PLPPR3, PLSCR4, PLVAP, PLXND1, PMEPA1, PMF1-BGLAP, PMP22, PODN, POPDC3, POU3F1, POU3F3, POU5F1B, PPP1R14A, PPP1R2, PPP1R9A, PRDM1, PRDM14, PRDM16, PRDM6, PRG2, PRICKLE1, PRKAA2, PRKCB, PRKG1, PRMT1, PRMT2IP, PROM1, PROX1, PRR15, PRX, PSME1, PTGDR, PTGFRN, PTPRG, PTPRN2, PTPRS, PTPRT, PTX3, RAB12, RAB43, RAB44, RAB6B, RAD21L1, RANBP9, RAPGEF2, RASGRF1, RASGRF2, RASL11B, RASSF5, RBM19, RBM20, RCAN1, RCAN3, RELN, RER1, REXO1, RGS1, RGS13, RHOBTB2, RHOH, RIMKLA, RIMS1, RIMS2, RIOX2, RND3, RNF135, RNF207, RNF217, ROBO3, RORC, RPRM, RRM2B, RSPO1, RUNX1T1, S100A16, SACK1H, SALL1, SATB2, SCAF4, SCARB2, SCN9A, SCNN1B, SCNN1G, SCRN1, SECTM1, SEMA4F, SEMA5A, SERP2, SERPINF1, SESN2, SESTD1, SFMBT2, SFRP2, SGCZ, SGMS2, SH3BP5, SH3GL3, SH3RF3, SH3TC2, SHH, SHISA4, SHISA9, SIDT1, SIM1, SIM2, SIRPB2, SIX1, SIX2, SIX4, SIX6, SKOR1, SLAMF7, SLAMF8, SLC12A6, SLC16A12, SLC16A6, SLC18A2, SLC1A2, SLC22A11, SLC22A15, SLC2A8, SLC33A2, SLC34A1, SLC35B3, SLC35F1, SLC40A1, SLC43A3, SLC44A5, SLC6A12, SLC6A15, SLC6A20, SLC6A3, SLC75A1, SLC7A11, SLC9A3, SLC9C2, SLCO2A1, SLCO4C1, SLIT2, SMAD3, SMIM3, SMIM43, SMPDL3A, SNAI1, SNX11, SNX7, SORCS1, SOX1, SOX14, SOX17, SOX2, SOX21, SOX8, SOX9, SP1, SP2, SP5, SP8, SPACA1, SPAG17, SPART, SPOCK1, SPOCK3, SPRR4, SPSB4, SPTBN2, SPTSSB, SRGN, SRRM4, ST6GALNAC3, ST8SIA1, ST8SIA2, STAB1, STEAP2, STIM2, STK17A, STOX2, STRA6, STXBP5, STXBP5L, SUSD5, SV2C, SYNE3, SYNM, SYT6, SYTL2, TAFA1, TAFA5, TAL1, TBC1D12, TBC1D20, TBR1, TBX15, TBX18, TBX21, TBX3, TBX5, TBXT, TC2N, TCFL5, TCHH, TCN1, TDRP, TEAD1, TERF2, TESPA1, TFAP2A, TFAP2C, TFPI2, THAP4, THBS4, THEM4, THEM5, TIMM22, TINAG, TLCD5, TLR6, TLX3, TMC1, TMEM132E, TMEM178B, TMEM196, TMEM204, TMEM263, TMEM52, TMPRSS11D, TNFAIP3, TNFRSF19, TNFSF13B, TOM1, TOR2A, TOX2, TP53I11, TPBG, TRABD2B, TRAF1, TREM1, TRIL, TRIM24, TRIM25, TRIM40, TRIM69, TRIM71, TRPC1, TRPM2, TRPS1, TSHZ3, TSPAN2, TTLL7, TTPA, TUSC3, TWIST1, TXNRD2, UBD, UBE2QL1, UHRF1, ULK1, UNC119B, UNC5C, UNCX, USE1, UTP3, VAX1, VAX2, VCAN, VIM, VIPR2, VSTM2B, VSX1, VWC2, WNK2, WNT3A, WNT5A, WNT6, WNT7A, WNT9A, WSB2, WSCD1, WWC1, XIRP1, XKR6, YAP1, ZAR1, ZBTB46, ZC2HC1A, ZC3H12C, ZC3H7A, ZDBF2, ZEB2, ZFHX4, ZFP2, ZFYVE27, ZIC5, ZNF132, ZNF385A, ZNF423, ZNF462, ZNF471, ZNF503, ZNF556, ZNF596, ZNF598, ZNF662, ZNF667, ZNF668, ZNF691, ZNF704, ZNF804A, ZNRF3, ZSWIM2, ZSWIM6
